Paper: PMC12640616
Source: Rummagene, which extracts columns of genes from supplementary tables. Genes are given as human symbols even where the study used another organism, and not in the table's order.

Column: MCO2-6-e70484-s001.docx-0-Target_gene
Genes (13): GFRAL, TP53, ERBB2, HPRT1, TNF, CXCL1, MMP13, GDF15, IL1B, IL6, GAPDH, COL2A1, VMA12
